Paper: PMC6193265
Source: Rummagene, which extracts columns of genes from supplementary tables. Genes are given as human symbols even where the study used another organism, and not in the table's order.

Column: v1.xml-Table_1-vertebrate_name
Genes (5): NEDD1 MZT1 CDK5RAP2 PCNT CEP192
